Paper: PMC11490546 (part 2 of 2)
Source: Rummagene, which extracts columns of genes from supplementary tables. Genes are given as human symbols even where the study used another organism, and not in the table's order.

Column: 41746_2024_1277_MOESM2_ESM.xlsx-Sheet_2-recGBM_inflammatory_Module_3
Genes (2411): A1BG, A4GALT, ABCA2, ABCA6, ABCA7, ABCA8, ABCD1, ABCG1, ABHD12, ABHD12B, ABHD3, ABHD6, ABLIM3, ABTB1, ACAA2, ACADM, ACADS, ACER3, ACOT13, ACOT4, ACP5, ACSF2, ACSL1, ACSL5, ACSM5, ACSS2, ACTL10, ACTN2, ACTR1A, ADAM17, ADAM28, ADAMTS1, ADAMTS14, ADAMTS2, ADAMTS4, ADAMTSL3, ADAMTSL4, ADAP1, ADAP2, ADARB2, ADAT3, ADCY3, ADCY4, ADD3, ADIPOR2, ADIRF, ADORA1, ADORA3, ADPGK, ADRB2, ADRM1, ADTRP, AFF1, AFMID, AGA, AGFG2, AGL, AGO1, AGPAT3, AGPAT4, AGPS, AGTPBP1, AHNAK, AHR, AIF1L, AK2, AK3, AK5, AK7, AKAP3, AKAP6, AKIP1, AKIRIN1, AKR1A1, AKR1B1, ALAD, ALAS1, ALDH16A1, ALDH1A1, ALDH3A2, ALDH3B1, ALDH4A1, ALG14, ALOX15B, ALOX5, ALOX5AP, ALPK1, ALPK2, AMDHD1, AMDHD2, AMER2, AMN1, AMOTL2, AMPD3, ANAPC5, ANGEL1, ANGPT1, ANKH, ANKHD1, ANKRD18A, ANKRD27, ANKRD35, ANKRD40, ANKRD45, ANKRD65, ANKS1B, ANLN, ANO10, ANO2, ANO4, ANP32A, ANP32B, ANTXR2, ANXA1, ANXA11, ANXA2, ANXA4, ANXA5, ANXA7, ANXA9, AOAH, AP1B1, AP1G1, AP1S2, AP2A1, AP3B1, AP5B1, APAF1, APBB1, APBB1IP, API5, APLNR, APLP1, APOB, APOBEC3F, APOBR, APOC1, APOD, APOL3, AQP9, AR, ARAF, ARAP1, ARAP2, ARFGEF2, ARHGAP1, ARHGAP15, ARHGAP17, ARHGAP18, ARHGAP21, ARHGAP22, ARHGAP23, ARHGAP24, ARHGAP25, ARHGAP30, ARHGAP39, ARHGAP4, ARHGAP6, ARHGDIA, ARHGDIB, ARHGEF1, ARHGEF10, ARHGEF16, ARHGEF2, ARHGEF37, ARHGEF5, ARID1A, ARID3B, ARID4B, ARIH2, ARL11, ARL2, ARL6IP5, ARL8A, ARPC1B, ARPC5, ARRB2, ARRDC2, ARRDC4, ARRDC5, ARSA, ARSG, ART3, ASAH1, ASB4, ASB6, ASB8, ASCC1, ASCC2, ASCL2, ASIP, ASPA, ASPHD1, ASPRV1, ASS1, ATAD3C, ATF7, ATG10, ATG13, ATG3, ATG4C, ATG7, ATM, ATOSB, ATOX1, ATP10B, ATP11A, ATP6AP1, ATP6V0B, ATP6V0D1, ATP8A1, ATP8B4, ATPAF1, ATXN2, AVPI1, AXL, B3GAT1, B3GAT3, B4GALT1, BACE1, BAG3, BANK1, BBX, BCAR1, BCAS1, BCAS3, BCL2L1, BCO2, BDH2, BEST1, BGN, BHLHE41, BHMT2, BIN1, BIN2, BLNK, BLOC1S2, BLVRB, BMF, BMP2K, BMP8A, BNC2, BOK, BOLL, BPNT1, BRCA1, BRD10, BRI3, BSPRY, BST1, BST2, BTBD16, BTBD3, BTBD8, BTK, BTN3A2, C10orf105, C10orf90, C16orf86, C16orf89, C1GALT1, C1QC, C1orf122, C1orf162, C1orf198, C1orf87, C2, C21orf91, C2CD3, C2CD4D, C2orf42, C3, C3AR1, C3orf52, C5AR1, C5orf58, C6, C6orf132, C9orf72, CA14, CA2, CA8, CAB39, CAB39L, CABYR, CACNA2D4, CACUL1, CALCA, CALCOCO2, CALM2, CAP1, CAPG, CAPN13, CAPN3, CAPN9, CAPNS1, CAPS, CAPZA1, CARD11, CARD6, CARNS1, CASP1, CASQ2, CAST, CAT, CATSPER2, CBFA2T2, CBLN3, CBR1, CC2D1B, CCDC152, CCDC159, CCDC18, CCDC25, CCDC54, CCDC61, CCDC68, CCDC69, CCDC88A, CCDC90B, CCL18, CCL23, CCL3, CCL4, CCL8, CCNDBP1, CCNE2, CCNJ, CCP110, CCR1, CCRL2, CD160, CD163, CD164, CD180, CD19, CD1D, CD200R1, CD22, CD300A, CD300LF, CD36, CD37, CD4, CD40, CD47, CD55, CD58, CD59, CD6, CD68, CD83, CD84, CD86, CD8A, CDC42, CDC42EP1, CDC42EP2, CDC42SE1, CDC42SE2, CDH17, CDH19, CDH23, CDH26, CDK18, CDK19, CDK5RAP2, CDKN1C, CDR2L, CDV3, CEACAM21, CEBPA, CEBPB, CEBPE, CELA1, CELSR2, CENPB, CEP104, CEP170, CEP350, CEP57L1, CEP85, CERCAM, CERS1, CERS2, CERS4, CES4A, CETN3, CFAP418, CFB, CFD, CFL2, CFTR, CGA, CGN, CGNL1, CH25H, CHADL, CHCHD7, CHDH, CHFR, CHMP1A, CHMP2A, CHMP2B, CHMP4A, CHMP5, CHN2, CHPT1, CHRNA1, CHST6, CHURC1, CIDEB, CIMAP1B, CITED4, CLCA4, CLCF1, CLCN3, CLCN4, CLCN6, CLDN11, CLDN20, CLDND1, CLEC10A, CLEC14A, CLEC19A, CLEC4A, CLEC7A, CLIC1, CLIC4, CLIP4, CLMN, CLN8, CLPSL2, CLUL1, CMC2, CMKLR2, CMPK1, CMPK2, CMTM5, CMTM7, CNDP1, CNDP2, CNFN, CNN1, CNNM2, CNOT11, CNP, CNPY2, CNTN2, CNTNAP4, COBL, COG6, COL11A1, COL16A1, COL18A1, COL21A1, COL4A5, COL9A2, COL9A3, COMMD3, COPA, COPZ2, CORO1A, CORO2B, CORO7, CORT, COTL1, COX17, COX18, COX19, COX6A2, CPAMD8, CPB1, CPEB1, CPEB2, CPM, CPOX, CPPED1, CPQ, CPVL, CPXM2, CR1, CRB2, CREBL2, CREG1, CRHBP, CRIP1, CRTAM, CRTAP, CRTC3, CRYBB1, CRYGS, CSDE1, CSF1, CSF1R, CSF2RB, CSF3R, CSNK2A2, CSRP1, CSTA, CSTB, CTBS, CTF1, CTNNA1, CTNNBIP1, CTNND2, CTSB, CTSC, CTSD, CTSH, CTSS, CTSZ, CTTN, CTU1, CUEDC1, CUL4A, CX3CR1, CXCL12, CXCL14, CXCL16, CXCR2, CXCR4, CYB5D1, CYB5R2, CYB5R3, CYBA, CYBRD1, CYFIP1, CYLD, CYP11A1, CYP27A1, CYP2J2, CYP2S1, CYP39A1, CYP4F11, CYP4F12, CYP4F3, CYP4V2, CYS1, CYSTM1, CYTH1, CYTH4, DAAM2, DAB2, DAO, DAPK2, DAPP1, DAZAP2, DBNDD2, DBNL, DBT, DCSTAMP, DCTN1, DCUN1D4, DDB2, DDR1, DDRGK1, DDX4, DEDD2, DEF6, DEF8, DENND1A, DENND1C, DENND3, DEPTOR, DERL3, DEXI, DHCR24, DHRS1, DHRS3, DHRS9, DICER1, DIP2A, DIP2B, DIP2C, DIXDC1, DLEC1, DLG1, DMBT1, DMC1, DMRT2, DMXL1, DNAAF19, DNAAF9, DNAH17, DNAJB12, DNAJB2, DNAJC15, DNAJC21, DNAJC22, DNAJC6, DNAJC8, DNASE2, DNHD1, DNM2, DNM3, DOCK1, DOCK10, DOCK2, DOCK4, DOCK5, DOHH, DOK2, DOK3, DPEP2, DPH5, DPP7, DPYSL5, DR1, DRAM2, DRC11, DSC2, DSCAML1, DSG2, DTNA, DTNB, DTNBP1, DUOX1, DUSP10, DUSP16, DUSP22, DUSP23, DUSP3, DUSP7, DYNC1I1, DYNC1I2, DYNC1LI2, DYNLL1, DYNLRB2, DYRK4, DYSF, E2F4, EBI3, ECHDC3, EDA, EDC4, EDIL3, EEIG1, EFCAB14, EFHC2, EFHD1, EFNA1, EGF, EHBP1L1, EHF, EIF4E3, EIF4G3, EIF5B, ELAPOR2, ELAVL3, ELF1, ELF4, ELL2, ELMO1, ELMOD3, ELOVL1, ELOVL5, ELOVL7, EMC2, EMCN, EMID1, EMILIN2, EML1, EML2, EML3, ENDOD1, ENO4, ENOSF1, ENOX1, ENOX2, ENPP2, ENPP4, ENPP6, ENTREP1, EPB41L2, EPB41L3, EPHA1, EPHB2, EPHX1, EPHX2, EPS15, EPSTI1, ERAP1, ERBB3, ERLN, ERMAP, ERMN, ERMP1, ERN1, ERP44, ESD, ESYT1, ETFB, EVA1C, EVI2A, EVI2B, EVI5, EXOSC6, EXPH5, EYA3, F11R, F3, FA2H, FAABTP, FAAH, FABP1, FAH, FAHD2B, FAM107A, FAM107B, FAM124A, FAM131B, FAM131C, FAM13C, FAM171A1, FAM174B, FAM177A1, FAM178B, FAM204A, FAM20A, FAM222A, FAM228B, FAM3A, FAM3B, FAM50A, FAM50B, FAM53B, FAM76A, FAR1, FARP2, FAS, FAT4, FBLN1, FBLN2, FBLN5, FBP1, FBXL14, FBXL7, FBXO2, FBXO7, FBXW4, FCGR1A, FCGR2A, FCGR2B, FCGR3A, FCGRT, FCHO1, FCHO2, FCRL6, FECH, FEZ1, FEZF1, FFAR4, FGD2, FGD3, FGD4, FGF1, FGFR1OP2, FGFR2, FGFR3, FGFRL1, FHIP2A, FHIT, FHOD1, FIS1, FKBP6, FLII, FLNB, FLNC, FLT3, FMNL1, FMNL2, FMO4, FMO5, FN3K, FN3KRP, FNBP1, FNIP2, FNTA, FOLH1, FOLR2, FOXO1, FOXO4, FOXP4, FPGT, FPR3, FREY1, FRMD4B, FRMD5, FRYL, FRZB, FSTL3, FSTL5, FTCD, FTH1, FTL, FUCA1, FUCA2, FUOM, FUT8, FXYD3, FXYD4, FXYD5, FYCO1, FZD5, G6PD, GAA, GAB1, GAB2, GABARAPL2, GAL3ST1, GAL3ST4, GALC, GALE, GALM, GALNS, GALNT10, GALNT12, GALNT15, GALNT6, GALNT7, GAMT, GAPT, GARRE1, GAS6, GATAD1, GBGT1, GBP7, GCA, GCHFR, GCLC, GDE1, GEM, GEMIN8, GFAP, GGA2, GGCX, GIMAP1, GIMAP2, GIMAP4, GIMAP6, GIMAP8, GIPC1, GJA1, GJB1, GJC2, GK5, GLB1L, GLDN, GLTP, GM2A, GMFB, GMFG, GMPR, GNA15, GNAI1, GNG12, GNG7, GNGT2, GNL2, GNLY, GNPDA1, GNPTG, GORASP1, GPAA1, GPAT2, GPATCH2, GPBP1L1, GPD1, GPIHBP1, GPM6B, GPN2, GPNMB, GPR108, GPR132, GPR143, GPR160, GPR180, GPR183, GPR20, GPR34, GPR37, GPR39, GPR62, GPRC5B, GPSM3, GPX4, GPX8, GRB2, GREB1L, GREM1, GRHPR, GRIPAP1, GRM3, GRN, GRSF1, GSN, GSTK1, GSTM4, GSTM5, GSTO1, GSTO2, GTF2H3, GTF2IRD1, GTSF1, GUK1, GXYLT2, GYG2, GYPC, GZF1, GZMH, H6PD, HAAO, HACE1, HAGHL, HAPLN2, HAVCR2, HBS1L, HCK, HCLS1, HCN2, HDAC11, HEBP1, HEBP2, HECTD3, HECW2, HENMT1, HEPACAM, HERC3, HERPUD2, HEXA, HHATL, HHEX, HHIP, HHLA2, HID1, HINT3, HIPK1, HIPK2, HK3, HLA-DMA, HLA-DMB, HLA-DRA, HLA-DRB5, HLA-E, HLA-F, HLCS, HMGCL, HMOX2, HMSD, HNRNPF, HOMER3, HORMAD1, HOXD1, HOXD3, HPD, HPDL, HPN, HPS1, HPS5, HPSE, HS1BP3, HS3ST5, HSBP1L1, HSD17B14, HSD17B3, HSD3B7, HSPA1A, HSPA2, HSPB2, HSPB6, HSPB8, HTATIP2, HVCN1, ICOSLG, IER3, IFFO1, IFI27, IFI27L2, IFI30, IFI44L, IFIT2, IFIT3, IFIT5, IFITM1, IFITM2, IFNGR1, IFRD1, IFT54, IFT80, IFT88, IGF1, IGF2R, IGFLR1, IGIP, IGSF11, IGSF6, IGSF8, IKBKB, IKZF1, IKZF2, IL10RA, IL10RB, IL13RA1, IL15RA, IL17RA, IL18, IL1R1, IL1RAPL1, IL4R, IL6, IL6R, ILKAP, IMPA1, IMPA2, IMPDH1, INCA1, INF2, INPP5A, INSR, IP6K3, IPO13, IQGAP2, IRAG2, IRAK1, IRAK2, IRF2, IRF5, IRF8, IRF9, ISLR, ITCH, ITGA2, ITGA8, ITGAD, ITGAL, ITGAM, ITGAX, ITGB2, ITGB4, ITIH3, ITM2B, ITPK1, ITPKB, ITPRIPL1, ITSN2, JAG2, JAKMIP3, JAM3, JKAMP, JMJD7, JOSD2, JUP, KANK4, KAZN, KBTBD12, KBTBD3, KCNH8, KCNJ1, KCNJ2, KCNJ5, KCNK13, KCNK5, KCNK6, KCNMB4, KCNQ4, KCNS3, KCTD10, KCTD12, KCTD18, KCTD8, KCTD9, KDM4C, KEL, KHNYN, KIAA0232, KIAA0319L, KIAA0930, KIAA2013, KIF13B, KIF16B, KIF19, KIF1C, KIF6, KIRREL3, KLF13, KLHDC7B, KLHL2, KLHL26, KLHL27, KLHL32, KLHL6, KLK6, KPNA6, KRABD3, KREMEN1, KRT23, KRT31, KRT81, KRT83, KTN1, L3MBTL4, LACC1, LACTB2, LAIR1, LAMP1, LAMP2, LAMTOR4, LANCL1, LAPTM4A, LAPTM5, LARP1, LARP4, LARP6, LAYN, LCN12, LCN6, LCNL1, LCP1, LCP2, LDB3, LDLRAD4, LDLRAP1, LETM2, LGALS3, LGALS9, LGI3, LGI4, LGMN, LHPP, LILRA2, LILRA4, LILRA6, LILRB1, LILRB3, LILRB4, LILRB5, LIMCH1, LIMK2, LIN52, LIPA, LIPE, LITAF, LLGL2, LMBRD1, LMNA, LMOD1, LMTK1, LPAR1, LPAR5, LPCAT2, LPGAT1, LPXN, LRAT, LRCH4, LRP2, LRRC25, LRRC32, LRRC61, LRRC69, LRRC8B, LRRC8C, LRRC8D, LRRC8E, LRRFIP2, LRRIQ1, LSM10, LSP1, LSS, LTAP1, LTBP1, LTBP4, LTBR, LTF, LURAP1, LY86, LYL1, LYLDT1, LYPLAL1, LYZ, LZTR1, LZTS2, M1AP, MAB21L3, MACF1, MACIR, MAFB, MAG, MAGT1, MAL, MAMDC2, MAN1A1, MAN1C1, MAN2A1, MAN2A2, MAN2B1, MAOB, MAP1B, MAP2K7, MAP3K11, MAP3K2, MAP3K3, MAP4, MAP4K2, MAP4K4, MAP6D1, MAP7, MAP7D1, MAPK3, MAPK4, MAPK8IP1, MAPKBP1, MAPRE2, MARVELD1, MAT2A, MATN1, MAVS, MBNL2, MBOAT1, MBP, MCOLN2, MCOLN3, MDFIC, MED18, MED29, MED30, MED4, MED8, MEGF10, MEGF9, MERTK, MET, METTL8, MFAP3L, MFAP5, MFN2, MFNG, MFSD1, MFSD11, MFSD6, MFSD8, MGAT1, MGAT4A, MGAT5, MGST1, MGST2, MGST3, MICAL3, MICALL1, MID1IP1, MIER1, MIF4GD, MINK1, MITF, MKNK1, MLKL, MMACHC, MMP19, MMP8, MMS22L, MNDA, MNMIP1, MOB3B, MOBP, MOCOS, MOG, MOSPD2, MOXD1, MPDZ, MPEG1, MPHOSPH9, MPL, MPO, MPP1, MPP2, MPZL2, MR1, MRC1, MROH7, MROH8, MRPL2, MRPL23, MRPL37, MRPL48, MS4A14, MS4A4A, MS4A6A, MS4A7, MSLN, MSN, MSR1, MSRB3, MT1A, MT1F, MT1G, MTCH1, MTF1, MTFR1, MTHFR, MTIF2, MTMR10, MTMR2, MTRR, MTUS1, MVB12B, MVP, MX2, MXRA8, MYBL1, MYBPC1, MYH14, MYH15, MYH7B, MYL12A, MYL3, MYL4, MYL6, MYL9, MYLIP, MYLK, MYO18A, MYO1D, MYO1E, MYO5C, MYO6, MYO7A, MYO9B, MYOF, MYOM1, MYOT, MYRF, MYSM1, N4BP2L2, NAAA, NABP1, NACAD, NACC2, NADK, NADSYN1, NAGK, NAGLU, NALCN, NAPEPLD, NAPSA, NCF2, NCF4, NCKAP1L, NCKAP5, NCOA4, NDE1, NDP, NDST1, NDUFAF3, NECAB1, NECAP2, NEK6, NEK7, NEMF, NENF, NEO1, NEXN, NFAM1, NFASC, NFATC2, NFATC3, NFATC4, NFE2L1, NFKB1, NFKBIB, NFKBID, NFKBIZ, NFX1, NHERF1, NHLRC1, NHLRC3, NICOL1, NINJ1, NINJ2, NIPA1, NIPAL3, NIPAL4, NIPSNAP3A, NKAIN1, NKAIN2, NKG7, NKX2-8, NKX6-2, NLRC4, NLRP12, NLRP14, NLRP2, NLRP3, NME8, NMNAT1, NMNAT3, NMRAL1, NMUR2, NOL7, NOP10, NOSIP, NPC1, NPC2, NPHP3, NPL, NPLOC4, NPY, NQO1, NR1H3, NR2E1, NRBP2, NRDE2, NRIP2, NSL1, NSMCE4A, NSUN4, NT5DC1, NUAK1, NUAK2, NUCKS1, NUDT16, NUDT18, NUFIP2, NUMB, NUPR1, NUTF2, NWD1, NXF1, NXPE3, OAZ3, OCSTAMP, ODAD3, OGFRL1, OLR1, OMA1, OMG, OPALIN, OPLAH, OPTN, OR2L13, OR2L2, OR7A5, ORAI1, ORAI3, OSBPL1A, OSCAR, OSGIN1, OTOA, OTUD1, OTUD7A, OTUD7B, OTX1, P2RY13, PACS2, PACSIN3, PADI2, PAF1, PAFAH2, PALLD, PAMR1, PAOX, PAPOLG, PAPSS1, PAQR4, PAQR6, PAQR8, PARP12, PARVB, PARVG, PAX6, PBXIP1, PC, PCBP4, PCDHA1, PCDHB8, PCED1B, PCGF5, PCK2, PCMTD1, PCP2, PCSK6, PDCD1, PDCD10, PDCD4, PDE11A, PDE1C, PDE4DIP, PDE6B, PDE7A, PDE8A, PDIA2, PDK2, PDK3, PDK4, PDLIM4, PDZD7, PEBP1, PEBP4, PEDS1, PEF1, PEPD, PER3, PEX5L, PFKFB3, PFN1, PGAM2, PGRMC1, PHC2, PHF11, PHF7, PHGDH, PHLDA3, PHLDB1, PHYH, PHYHD1, PI16, PI4K2A, PICALM, PICK1, PIEZO2, PIGK, PIGM, PIGP, PIGT, PIK3C2B, PIK3IP1, PIK3R5, PILRA, PIM3, PIP4K2A, PIR, PKD2, PKP4, PLA2G15, PLA2G4C, PLA2G6, PLA2R1, PLAC1, PLAG1, PLAGL1, PLAU, PLB1, PLBD1, PLBD2, PLCB2, PLCD1, PLCG2, PLCH2, PLCL1, PLD1, PLD2, PLEC, PLEK, PLEKHA5, PLEKHA7, PLEKHB1, PLEKHF1, PLEKHG3, PLEKHH1, PLEKHM1, PLIN1, PLIN2, PLIN3, PLIN4, PLLP, PLOD3, PLP1, PLSCR1, PLSCR4, PLTP, PLXDC2, PLXNB1, PLXNB3, PLXND1, PM20D1, PMM1, PMP22, PNPLA2, PNPLA4, POC1B, PODNL1, POGK, POLD1, POLD4, POLL, POLR2A, POLR2I, POLR2L, POLR3B, POLR3G, POMGNT1, POMP, POPDC3, POU2AF1, POU2F2, POU3F4, PPARG, PPDPF, PPM1B, PPM1H, PPM1J, PPM1K, PPM1M, PPP1R12B, PPP1R12C, PPP1R14A, PPP1R16B, PPP1R21, PPP1R3E, PPP2R1B, PPP2R2B, PPP2R3A, PPP2R5A, PPP6C, PRDX1, PRDX6, PREX1, PRIMA1, PRKCD, PRKCQ, PRKCSH, PRNP, PROX1, PRR18, PRR5L, PRRG1, PRSS21, PRUNE2, PSAP, PSD4, PSEN1, PSMB8, PSMC2, PSMC6, PSMD11, PSMD5, PSMD8, PSME4, PSMF1, PSRC1, PTAFR, PTBP2, PTCRA, PTDSS2, PTGDS, PTGER4, PTK2, PTOV1, PTP4A2, PTPN11, PTPN12, PTPN2, PTPN6, PTPRC, PTPRCAP, PTPRD, PTPRF, PTPRH, PTPRJ, PTPRK, PTPRU, PUS10, PWP2, PXK, PYCARD, PYCR2, PYROXD2, QDPR, QKI, QPRT, R3HCC1, RAB11FIP1, RAB11FIP4, RAB20, RAB27A, RAB2B, RAB32, RAB33B, RAB36, RAB3D, RAB3IL1, RAB40B, RAB42, RAB6C, RAB7A, RABEP1, RABGGTB, RABL3, RAC1, RALBP1, RALGAPA2, RALGPS1, RAP1A, RAP1GDS1, RAP2B, RAPGEF3, RAPGEF5, RARRES2, RASA3, RASGRF1, RASGRF2, RASGRP3, RASSF3, RAX, RBM42, RBP7, RBX1, RCAN2, RCAN3, RCBTB1, RCBTB2, RCSD1, RDX, RECQL5, REEP3, REEP4, RELL1, RELT, REM1, RER1, RETSAT, RFESD, RGL1, RGL3, RGN, RGS1, RGS10, RGS11, RGS18, RGS19, RGS3, RHBDD1, RHBDD3, RHBDL2, RHOA, RHOBTB1, RHOC, RHOD, RHOG, RHOQ, RHOU, RILP, RILPL1, RILPL2, RIOK3, RNASE1, RNASE6, RNASET2, RNF125, RNF13, RNF130, RNF135, RNF141, RNF144A, RNF144B, RNF146, RNF17, RNF181, RNF19A, RNF213, RNF217, RNF220, RNH1, RNPEP, ROGDI, ROM1, RPF1, RPGRIP1, RPL39L, RPP25, RPS6KA1, RPS6KA2, RPS6KA5, RRAD, RRAGC, RRAS, RREB1, RSPH9, RTCA, RTKN, RTN4, RTP4, RTTN, RUFY2, RUSC2, RYBP, S100A1, S100A11, S100A13, S100A6, S100B, S1PR5, SACK1H, SAMD4B, SAMSN1, SANBR, SAP18, SAP25, SAR1B, SASH3, SAT1, SAV1, SAYSD1, SBF1, SCARB2, SCCPDH, SCD, SCIMP, SCIN, SCOC, SCPEP1, SCRN1, SDC4, SDHA, SDHAF1, SDK2, SDS, SEC11C, SEC14L5, SEC22C, SEC61A2, SECISBP2L, SEL1L, SELE, SELENBP1, SELP, SELPLG, SEMA3A, SEMA3B, SEMA3C, SEMA4C, SEMA4D, SEMA7A, SERINC1, SERINC2, SERINC3, SERINC5, SERPINA3, SERPINB1, SERPINB6, SERPINB9, SERPINF1, SERPINI1, SESN1, SESTD1, SETD3, SETD9, SETDB2, SETX, SFMBT1, SFMBT2, SFN, SFR1, SFRP1, SFRP2, SFT2D2, SFTPC, SFTPD, SFXN3, SGK2, SGMS1, SGMS2, SGPP1, SH3BGR, SH3GL3, SH3GLB2, SH3PXD2A, SH3TC1, SH3TC2, SHB, SHISA2, SHISA4, SHKBP1, SHMT1, SHROOM1, SHROOM4, SIGIRR, SIGLEC1, SIGLEC11, SIGLEC14, SIGLEC7, SIGLEC8, SIK3, SIRPA, SIRPB1, SIRPB2, SIRT2, SKIC3, SKP1, SLA, SLAIN1, SLAMF6, SLC11A1, SLC11A2, SLC12A2, SLC12A6, SLC13A3, SLC14A1, SLC15A4, SLC16A11, SLC16A8, SLC17A5, SLC17A9, SLC19A2, SLC1A5, SLC1A7, SLC22A15, SLC22A16, SLC22A23, SLC24A2, SLC24A4, SLC25A10, SLC25A13, SLC25A24, SLC25A26, SLC26A9, SLC29A3, SLC30A7, SLC31A2, SLC35D2, SLC35F6, SLC36A3, SLC36A4, SLC37A2, SLC38A12, SLC38A6, SLC39A13, SLC43A3, SLC44A1, SLC44A2, SLC44A3, SLC45A2, SLC45A3, SLC46A3, SLC47A1, SLC48A1, SLC4A11, SLC4A2, SLC50A1, SLC51A, SLC5A11, SLC6A12, SLC6A8, SLC7A2, SLC7A7, SLC7A8, SLC9A9, SLCO1A2, SLCO2A1, SLCO2B1, SLCO3A1, SLFN5, SLMAP, SMAP2, SMIM1, SMIM14, SMIM5, SMNDC1, SMPD1, SMS, SMU1, SMURF1, SNAI1, SNRNP40, SNTA1, SNX11, SNX18, SNX19, SNX29, SNX30, SNX6, SNX8, SNX9, SOAT1, SORCS2, SORL1, SORT1, SOS2, SOWAHD, SOX10, SP100, SPAG9, SPATA13, SPATA2, SPEN, SPI1, SPINT1, SPMIP4, SPN, SPNS2, SPOCK3, SPRING1, SPSB2, SPTLC2, SQSTM1, SRA1, SRCIN1, SRD5A3, SREBF1, SRGN, SRP14, SRP19, SRSF5, SRSF9, SS18, SSC5D, SSH2, SSH3, SSNA1, ST18, ST3GAL4, ST6GAL1, ST6GALNAC2, ST6GALNAC3, ST7L, STAB1, STAG3, STAM, STAM2, STAMBP, STARD13, STARD7, STAT1, STAT2, STAT6, STEAP1B, STK3, STK31, STK39, STMN1, STMN4, STOM, STON2, STPG1, STRN, STX11, STX12, STX16, STX3, STX4, STX7, STXBP2, STYXL1, SUCLG2, SUFU, SULT1A1, SULT1A2, SULT1C2, SUMF1, SUN2, SVIP, SWAP70, SWI5, SYK, SYNDIG1, SYNGR2, SYNJ2, SYNM, SYNPO2, SYNPO2L, SYPL1, SYPL2, SYS1, SYT9, SYTL4, SYVN1, SZT2, TACC1, TACSTD2, TAGLN, TAGLN2, TAL1, TALDO1, TANGO2, TAOK1, TAS2R13, TAT, TBC1D10B, TBC1D12, TBC1D16, TBC1D17, TBC1D2, TBC1D20, TBC1D2B, TBC1D8B, TBC1D9B, TBCB, TBXAS1, TC2N, TCEAL3, TCEANC2, TCFL5, TCHH, TCIRG1, TCN2, TDO2, TDRD10, TDRD7, TECPR2, TECR, TEP1, TESC, TESK2, TEX2, TEX38, TF, TFCP2L1, TFE3, TFEB, TFEC, TFPT, TGFA, TGFB1, TGFB2, TGFB3, TGFBR2, TGM5, TGOLN2, THAP10, THBS2, THEM4, THEMIS2, THNSL2, THRAP3, TIGD6, TIMMDC1, TIMP2, TINAGL1, TIPE2, TIPE3, TJAP1, TJP2, TLE4, TLL2, TLR1, TLR10, TLR4, TLR5, TLR7, TM2D1, TMBIM1, TMBIM4, TMC6, TMC7, TMC8, TMCC2, TMCC3, TMCO6, TMEFF2, TMEM101, TMEM106A, TMEM123, TMEM125, TMEM135, TMEM138, TMEM139, TMEM140, TMEM144, TMEM150A, TMEM151A, TMEM165, TMEM167B, TMEM168, TMEM18, TMEM184B, TMEM217, TMEM219, TMEM220, TMEM222, TMEM229A, TMEM230, TMEM235, TMEM31, TMEM37, TMEM38A, TMEM38B, TMEM50A, TMEM51, TMEM53, TMEM59, TMEM61, TMEM63A, TMEM74, TMEM86A, TMEM87B, TMEM98, TMSB4X, TMTC2, TMTC4, TNF, TNFAIP2, TNFRSF10D, TNFRSF1B, TNFRSF9, TNFSF10, TNFSF12, TNFSF14, TNFSF8, TNNI2, TNPO1, TNS1, TOR4A, TP53INP2, TP53RK, TPCN1, TPD52L1, TPGS2, TPK1, TPPP, TPPP3, TPRG1, TPRN, TPST2, TPT1, TRADD, TRAF1, TRAF3IP3, TRAFD1, TRAK2, TRAPPC10, TRAPPC2L, TRAPPC3, TRAPPC9, TREM2, TREML1, TRIM16, TRIM2, TRIM26, TRIM41, TRIM44, TRIM59, TRIM6, TRIM62, TRIM66, TRIP4, TRIP6, TRMT13, TRMT2B, TRMU, TRPC4AP, TRPM4, TRPM6, TRPV2, TRPV3, TRPV4, TRRAP, TSGA10, TSGA10IP, TSLIG3A, TSPAN14, TSPAN15, TSPAN8, TSPYL5, TSR2, TSR3, TTC1, TTC21A, TTC7A, TTF2, TTLL11, TTLL5, TTLL7, TTYH1, TTYH2, TUBA1A, TUBB4A, TULP4, TUSC1, TVP23C, TYRO3, TYROBP, TYW1B, UAP1L1, UBA3, UBA6, UBAP1L, UBASH3B, UBE2D2, UBE2D3, UBE2L3, UBE3B, UBE4B, UBIAD1, UBL3, UBQLN1, UBXN10, UBXN2A, UCP2, UGT3A2, UGT8, UHMK1, UHRF2, ULK2, ULK4, UNC5B, UNC5C, UNC5CL, UNC93B1, UNKL, UPF1, URM1, UROD, USF2, USH1C, USP31, USP47, USP48, USP54, UTRN, UVRAG, VAC14, VAMP3, VAMP8, VASN, VASP, VAV1, VCAM1, VENTX, VGLL3, VNN1, VPS11, VPS13C, VPS18, VPS26A, VPS37C, VRK2, VSIG10L, VSIG4, VSTM2B, VSX2, VTI1A, VWA1, VWF, WAS, WASF2, WBP2, WDFY3, WDFY4, WDR11, WDR26, WDR44, WDR5, WDR81, WDTC1, WFDC2, WIPF1, WIPI2, WNK1, WWC3, WWOX, WWP1, XCL2, XK, XKR8, XPO4, YAP1, YPEL2, YTHDC1, ZAP70, ZBTB17, ZBTB26, ZBTB38, ZBTB48, ZBTB7B, ZC3H12A, ZC3H12D, ZCCHC24, ZCRB1, ZDHHC14, ZDHHC19, ZDHHC2, ZDHHC20, ZDHHC5, ZDHHC9, ZEB2, ZFAND2B, ZFP36L1, ZFP57, ZFYVE16, ZFYVE19, ZGPAT, ZMYND12, ZNF189, ZNF347, ZNF354B, ZNF407, ZNF415, ZNF438, ZNF488, ZNF524, ZNF536, ZNF568, ZNF575, ZNF580, ZNF582, ZNF585B, ZNF589, ZNF652, ZNF653, ZNF655, ZNF664, ZNF665, ZNF71, ZNF813, ZNHIT6, ZNRF2, ZP3, ZRANB2, ZRSR2, ZSCAN29, ZSWIM6, ZSWIM8
